Paper: PMC13392482
Gene lists read by software from the paper's tables and supplementary files (Rummagene). Names were converted to human gene symbols, whatever the organism studied; row order is not kept.

Column: 41467_2026_71567_MOESM7_ESM.xlsx-Sheet1-Unnamed_3
Genes (39): ASNSD1 AXIN1 CHLSN CNTN2 CPS1 DUOX2 EGLN3 FUT2 GALNT6 HAMP HBS1L HFE HK1 IARS2 IKZF1 IRS2 LETMD1 LRBA LVRN NDFIP1 NEMP2 PCSK7 PGS1 PLEKHM1 PLIN4 R3HDM2 RNF43 SLC40A1 SORD SOX7 SRPRB TERB2 TFR2 TFRC TMEM181 TMPRSS6 TRIM38 ZDHHC19 ZFPM1
